Paper: PMC11252257
Gene lists read by software from the paper's tables and supplementary files (Rummagene). Names were converted to human gene symbols, whatever the organism studied; row order is not kept.

Column: 41598_2024_Article_67274.nxml-Table_1-Batch_no; 41598_2024_67274_MOESM1_ESM.docx-0-Batch_No
Genes (10): ATP5PF, F10, F11, F12, F2, F3, F5, F7, F8, F9
